Paper: PMC5719004
Gene lists read by software from the paper's tables and supplementary files (Rummagene). Names were converted to human gene symbols, whatever the organism studied; row order is not kept.

Column: 41598_2017_Article_16940.nxml--Gene
Caption: Corbett Rotor-Gene™ 6000 HRM system. Real-time RT PCR primer sequences were listed in Table **1**  Sequences of primers used for real-time PCR analysisMT1MT2MMP2MMP9SOX2ZEB1ZEB2Snailvimentine-cadherinNanogGAPDH
Genes (7): GAPDH, MMP2, MMP9, SOX2, VIM, ZEB1, ZEB2
